Paper: PMC8476968
Source: Rummagene, which extracts columns of genes from supplementary tables. Genes are given as human symbols even where the study used another organism, and not in the table's order.

Column: fphys-12-676096.nxml--Unnamed_0
Caption: (Chang et al., 2014), for which the primer pairs were designed in Prime 5.0 (**Table 1**)  Information on the primer pairs used to quantify expression of genes via RT-qPCR. RT-qPCR: quantitative real-time PCRNKA α1-likeNKA α3NHE2NHE3bNCCAE1NKCC1SLC26A6SLC26A5NBC118S
Genes (7): SLC12A2 SLC12A3 SLC26A5 SLC26A6 SLC4A1 SLC4A4 SLC9A2
